Gene lists read by software from the paper's tables and supplementary files (Rummagene). Names were converted to human gene symbols, whatever the organism studied; row order is not kept.

Genes (23): ADORA2A, DRD1, CHRM3, ADRA1A, EDNRA, HRH1, OPRK1, CHRM1, OPRD1, ADRB2, HRH2, CNR1, AVPR1A, HTR2A, CNR2, CHRM2, CCKAR, ADRA2A, HTR2B, ADRB1, HTR1B, OPRM1, HTR1A
Column: 41467_2024_52658_MOESM1_ESM.pdf-5-Unnamed_0

Genes (16): KDR, LCK, INSR, ROCK1, AR, MT-CO1, HTR1A, OPRM1, MT-CO2, HTR1B, OPRK1, PDE3A, HRH2, OPRD1, MAOA, HTR3A
Column: 41467_2024_52658_MOESM1_ESM.pdf-6-Unnamed_0

Genes (7): CYP2C9, CYP1A2, CYP3A4, CYP2C19, CYP2C8, CYP2D6, CYP2B6
Column: 41467_2024_52658_MOESM1_ESM.pdf-8-Unnamed_0

Paper: PMC11436873
